Paper: PMC2587479
Gene lists read by software from the paper's tables and supplementary files (Rummagene). Names were converted to human gene symbols, whatever the organism studied; row order is not kept.

Column: 1471-2148-8-275-S5.xls-Sheet1-Additional_file_5_List_of_all_common_minor_allele_frequency_0_05_nonsynonymous_SNPs_that_have_large_difference_0_75_in_DAF_between_two_HapMap_populations; 1471-2148-8-275-S5.xls-Sheet1-Unnamed_1
Caption: A list of the common nonsynonymous SNPs whose DAF between HapMap populations differ by >0.7**5**  Additional file 5List of common nsSNPs with large inter-population differences in DAFs. A list of all common (minor allele frequency>0.05) nonsynonymous SNPs that have large difference (>0.75) in DAF between two HapMap populations are shown  Click here for file
Genes (17): CYP1B1 TET1 AIP SLC6A11 CDH19 PTBP3 EPHA5 NUP210 FCRLA ADGRL4 KLRD1 THOC1 INPP5F PADI3 TGM3 DYRK4 NPAS2
